Source: Rummagene, which extracts columns of genes from supplementary tables. Genes are given as human symbols even where the study used another organism, and not in the table's order.

Genes (33): CCL2 CCL22 CCL23 CCL7 CD40LG CPLX2 CRP CSF1 CSPG4 CXCL8 DNER FGF19 FLT3LG GFAP IL10 MAPT MBP NEFH NEFL NGF NPTX1 NPTX2 NPTXR PARK7 SAA1 SERPINA3 TGFA TREM2 UCHL1 ULBP2 UNC5C VEGFA VWC2
Column: cells-14-00265.nxml-Table_2-Protein_a

Genes (47): ADAM22 ADAM23 C3 CCL2 CCL22 CCL23 CCL7 CD274 CD40LG CHGA CHI3L1 CPLX2 CRP CSF1 CSPG4 CX3CL1 CXCL1 CXCL8 DNER FGF19 FGF5 FLT3LG GFAP IL10 MAPT MBP MSR1 NEFH NEFL NGF NPTX1 NPTX2 NPTXR NRGN PARK7 PLAU SAA1 SERPINA3 SNCA SPOCK1 TGFA TREM2 UCHL1 ULBP2 UNC5C VEGFA VWC2
Column: cells-14-00265.nxml-Table_2-IPA_Name

Paper: PMC11853536
